Paper: PMC3808972
Source: Rummagene, which extracts columns of genes from supplementary tables. Genes are given as human symbols even where the study used another organism, and not in the table's order.

Column: v1.xml-Table_I-Unnamed_0
Genes (5): FCGR3B ITGAE FCGR1A CD86 CD14
